Paper: PMC5599802
Gene lists read by software from the paper's tables and supplementary files (Rummagene). Names were converted to human gene symbols, whatever the organism studied; row order is not kept.

Column: EMBJ-36-2710.nxml--Unnamed_0
Genes (7): GTF2B, KAT2A, SGF29, SUPT20H, TAF5, YEATS2, ZZZ3
